Source: Rummagene, which extracts columns of genes from supplementary tables. Genes are given as human symbols even where the study used another organism, and not in the table's order.

Genes (10): SEMG1, EPN1, SFXN1, APOM, TNXB, ICAM1, SNRPD3, TNFAIP3, LOXL2, TNIP1
Column: JEV-1-18396.nxml--Protein
Caption: were significantly up- or downregulated in high-glucose conditions or in the isomolar mannose control (**Table II**)  RNAs showing significant differential abundances (hypoxia, TNF-α): differentially abundant mRNAsNDRG1CIRBPBNIP3CCL2IL8TNIP1IL1BSOD2VCAM1IL32BIRC3NFKB1EFNA1CCL5RPS7BIRC2APBA3MT1ACDV3NFKBIALOC375295

Genes (20): NFKBIA, CCL2, CDV3, NDRG1, BNIP3, CXCL8, MT1A, APBA3, TNIP1, BIRC3, IL1B, SOD2, CIRBP, BIRC2, EFNA1, RPS7, VCAM1, IL32, CCL5, NFKB1
Column: JEV-1-18396.nxml--Gene

Paper: PMC3760650
